Paper: PMC10030739
Source: Rummagene, which extracts columns of genes from supplementary tables. Genes are given as human symbols even where the study used another organism, and not in the table's order.

Column: Table2.docx-0-Gene
Caption: Click here for additional data file
Genes (7): THBS1, COMP, FLNC, ITGB5, THBS4, LAMC1, VEGFB

Column: fgene-14-1122580.nxml--Gene_name
Caption: of the expression levels of the eight focal adhesion-related genes and corresponding regression coefficients (**Table 2**)  Details of the eight focal adhesion-related genes in the prognostic modelCOMPFLNCITGB5LAMC1THBS1THBS4VEGFBVWF
Genes (8): LAMC1, VWF, VEGFB, COMP, THBS4, FLNC, ITGB5, THBS1
